Paper: PMC8313561
Source: Rummagene, which extracts columns of genes from supplementary tables. Genes are given as human symbols even where the study used another organism, and not in the table's order.

Column: 41420_2021_576_MOESM1_ESM.docx-0-AGPAT3
Caption: and expression data were available for 169 of these genes in TCGA LUAD (Table **S1**)  Supplementary Table S1
Genes (167): YWHAE, DUSP1, ELAVL1, SLC7A11, TF, EMC2, SLC39A8, HSPB1, RIPK1, ZFP69B, ATF4, DRD4, RRM2, BECN1, SLC2A6, KEAP1, ACSF2, HERPUD1, HBA1, GLS2, ATG5, GCLM, PCBP1, AKR1C1, ACSL5, HIC1, SLC2A1, SAT2, SELENOS, GPX2, MAP1LC3C, NCOA4, NOS2, NOX1, ROS1, SCD, CD44, STMN1, TSC22D3, G6PD, CBS, SQLE, FANCD2, FADS2, AKR1C2, HSBP1, TXNIP, SLC40A1, ARRDC3, ACSL1, SETD1B, PTGS2, VLDLR, CEBPG, TUBE1, CAPG, VEGFA, ALB, MAP3K5, MAP1LC3A, DDIT4, HNF4A, ACO1, ALOX12, SLC2A14, TRIB3, PRDX1, ZNF419, EIF2S1, VDAC3, BAP1, MAPK14, GOT1, FTL, ALOX5, PCK2, ATG7, LPCAT3, PEBP1, KLHL24, CRYAB, SLC7A5, HMGCR, AIFM2, EGLN1, CYBB, NFS1, MAP1LC3B, ASNS, MAFG, DDIT3, CHAC1, GPX4, HMGB1, PRNP, TXNRD1, SAT1, GCLC, ABCC1, HIF1A, DPP4, FTMT, ATP6V1G2, CP, FDFT1, HSD17B11, CS, ATP5MC3, ARF6, SLC2A8, SLC2A3, PCBP2, PHKG2, ANGPTL7, SLC2A12, FTH1, PGD, SRXN1, MT1G, SESN2, HMOX1, PSAT1, EIF2AK4, MT3, CUL3, JDP2, IREB2, LURAP1L, CDKN1A, RGS4, BNIP3, SLC1A5, SLC3A2, RPL8, UBC, OXSR1, GPT2, DRD5, SLC1A4, TP53, NCF2, ACSL6, STEAP3, XBP1, NGB, ACSL3, CISD1, CARS1, AKR1C3, AURKA, VDAC2, GDF15, ACACA, TFRC, GABPB1, ATF3, ALOX15, SLC39A14, ZEB1, ACSL4, NFE2L2, HSF1, NNMT, NQO1, SLC11A2, PLIN4, GSS
